Source: Rummagene, which extracts columns of genes from supplementary tables. Genes are given as human symbols even where the study used another organism, and not in the table's order.

Genes (5): DHFR, EGFR, NR2E3, ROS1, TYMS
Column: v1.xml-Table_1-Target_s

Genes (13): CD274, CSPG4, DNMT1, EGFR, ERBB2, ERBB3, HDAC9, IL2, KDR, MUC1, STAT3, TLR9, VEGFA
Column: v1.xml-Table_2-Target_s

Paper: PMC13551493
